Gene lists read by software from the paper's tables and supplementary files (Rummagene). Names were converted to human gene symbols, whatever the organism studied; row order is not kept.

Genes (69): APC, H3-3A, NOTCH1, FGFR1, FGF4, FGF3, AKT1, GLI2, FAT1, RGPD3, FBXW7, SOX2, FUBP1, CDH18, CDK6, PTCH1, KMT2D, GNAS, NAV3, PIK3R1, SMAD4, ERBB4, TP53, ATM, FGFR3, PTPN11, BRCA1, OR4A15, CIC, EGFR, ELF3, BRCA2, KDR, NF1, MSH6, CCND1, MYCN, AR, MLH1, MDM2, BRINP3, CTNNB1, NRAS, ATRX, KEAP1, PIK3CA, IDH1, SUFU, OR2T4, RB1, CDK4, SETD2, NTRK1, H3C2, POM121L12, SMARCB1, FLT3, ROS1, MET, STK11, PPM1D, PDGFRA, BRAF, NF2, PTEN, ACVR1, KIT, FGF19, BCOR
Column: main.nxml--Gene_Symbol

Paper: PMC11863980
